Paper: PMC4172769
Gene lists read by software from the paper's tables and supplementary files (Rummagene). Names were converted to human gene symbols, whatever the organism studied; row order is not kept.

Column: pone.0108464.s009.docx-0-protein
Caption: 4°C in the dark (1∶10 in PBS containing 0.1% sodium azide and 1% FBS) (**table S2**)  Antibodies with application, supplier and location. (DOCX)  Click here for additional data file
Genes (11): CD24, CD44, ITGA2, ITGA6, ITGAV, MUC1, PROM1, SNAI1, SNAI2, ZEB1, ZEB2
